Paper: PMC10867425
Gene lists read by software from the paper's tables and supplementary files (Rummagene). Names were converted to human gene symbols, whatever the organism studied; row order is not kept.

Column: mmc4.xlsx-Sheet1-Gene_Symbol
Genes (68): KNTC1, BUB1B, CENPF, AURKA, ZWINT, NEK2, BOD1L1, SEH1L, ZW10, DYNC1H1, RASSF2, CENPK, CENPL, PINX1, CENPV, DCTN2, NUP37, TPR, DYNC1LI1, BUB1, CREBBP, ITGB3BP, SPAG5, CLIP1, CENPO, PSEN2, NUF2, CENPC, CLASP2, LRWD1, CLASP1, CENPN, KNSTRN, NUP107, CENPU, CENPH, MAD1L1, NDC80, MTBP, SPC25, NUP43, SKA3, REC8, BUB1B-PAK6, CDT1, MIS18BP1, CDC20, NUP98, NUP133, NDE1, BOD1, TRAPPC12, SGO2, NUDCD2, AHCTF1, TEX14, NDEL1, CENPE, ZWILCH, KIF2C, NUP160, DCTN1, BUB3, GPATCH11, CENPQ, HJURP, SPDL1, NCAPD3
